Source: Rummagene, which extracts columns of genes from supplementary tables. Genes are given as human symbols even where the study used another organism, and not in the table's order.

Genes (9): ITGA1, ITGA7, ITGA5, ITGAX, ITGA6, ITGA10, ITGA2, ITGA3, ITGAM
Column: thnov15p8202s1.pdf-2-Gene

Genes (5): ITGB5, ITGB1, ITGB8, ITGB2, ITGB4
Column: thnov15p8202s1.pdf-3-ITGAV

Paper: PMC12374580
